Paper: PMC6453741
Gene lists read by software from the paper's tables and supplementary files (Rummagene). Names were converted to human gene symbols, whatever the organism studied; row order is not kept.

Column: v1.xml-Table_3-Targets
Genes (5): CLDN2 CLDN4 CLDN6 CLDN1 OCLN
